Source: Rummagene, which extracts columns of genes from supplementary tables. Genes are given as human symbols even where the study used another organism, and not in the table's order.

Genes (13): CCNA2, CCNB1, CCNB3, CCND1, CCNE1, CDC25A, CDK1, CDK2, PTMA, SIRT1, TP53, VHL, WEE1
Column: gkw017.nxml--mRNA

Paper: PMC4797289
